Paper: PMC2783959
Source: Rummagene, which extracts columns of genes from supplementary tables. Genes are given as human symbols even where the study used another organism, and not in the table's order.

Column: v1.xml-Table_1-Gene_Name
Genes (117): ACTA1, ACTN2, AHNAK, AHSG, AK1, ALDOA, ANK1, ANKRD2, ATP2A2, BAG3, BIN1, CA3, CACNA1S, CAMK2B, CANX, CAPZB, CKM, CKMT2, CLIP1, CMYA5, COBL, CSRP3, CUL4A, DES, DMD, DOCK10, EEF1D, EIF5B, ENO3, FLNC, GAPDH, GPI, GYS1, HDGF, HRC, HSP90AB1, HSPB1, HSPB6, JPH1, JPH2, KPNA3, LDB3, LMCD1, LMNA, LSM14A, MAP4, MAPK14, MB, MDH1, MPST, MYBPC1, MYBPC2, MYH1, MYH2, MYH4, MYH7, MYL1, MYL2, MYLK2, MYOM1, MYOM2, MYOT, MYOZ1, MYPN, NAGK, NDRG2, NEB, NEXN, NSFL1C, NUCKS1, OBSCN, OPTN, OSBPL11, PDHA1, PEA15, PEBP1, PGAM2, PGM1, PHKA1, PHKA2, PHKB, PKM, PLCL2, PLEC, PLN, PPP1R1A, PPP1R3A, PRKAR1A, PRKAR2A, PSMA3, PYGM, RALY, RBMX, RCSD1, RPH3A, RPLP2, RRAD, RYR1, SMTNL2, SPEG, SYNM, SYNPO, SYNPO2, SYNPO2L, TNNI1, TNNT3, TNS1, TPI1, TPM1, TPM2, TPM4, TRIP10, TTN, XIRP1, YRDC, YWHAE, YWHAG

Column: v1.xml-Table_2-Kinase_Family
Genes (6): ATM, CHKA, CSNK2A1, PRKDC, PRKG1, PRRT2

Column: v1.xml-Table_2-Substrate_Gene_Name
Genes (8): ALDOA, ENO3, GAPDH, GPI, MDH1, PGM1, PKM, TPI1

Column: v1.xml-Table_2-Kinase_Gene_Symbol
Genes (12): AKT1, ATM, CSNK1E, CSNK2A1, CSNK2A2, PKN1, PRKACB, PRKCD, PRKDC, PRKG1, RPS6KA1, RPS6KB1
